Paper: PMC12480298
Source: Rummagene, which extracts columns of genes from supplementary tables. Genes are given as human symbols even where the study used another organism, and not in the table's order.

Column: 12672_2025_3600_MOESM2_ESM.xlsx-Table_S2-Unnamed_2
Genes (1236): PRKCE, ADAM15, MTHFD1, CYP1A2, IHH, MSC, CCDC47, PBX2, IL6, CTU2, DSEL, GPCPD1, ABCG1, NXN, SGCD, LPCAT1, CNNM2, CTSB, TPST1, LARP4B, TSKU, TRIM16, GUK1, TBL1XR1, FANCA, CCDC88C, ZBTB46, CEL, AQP2, TP63, VAC14, ARSB, HIRA, B3GALNT1, LARP1, PTS, HLA-B, PIP4P2, CHPF2, FGF22, ACTR2, IRF3, ZBTB4, SPATC1L, ACSL6, B3GAT2, TAF5L, PLD1, TFAP2E, PBX1, TERT, NPC1, CYP19A1, TCF21, BCL9, PAX3, PRKCG, LRRC47, MYPN, MSI2, TTF2, CD244, ZDHHC11, TCF25, HELT, TACC1, MRPL32, KANK2, FUT2, MRTO4, PANK1, PTPN1, GMEB2, METTL27, USP47, RPL27A, CECR2, PARD6A, ZNF197, MARK2, SOX6, PRDM15, MRPL28, QRICH2, DPF2, FBXO17, PPM1L, TMEM86A, FGF3, EXT1, HSD17B7, LATS1, ARID1B, MSH4, ZNF540, SNRNP25, ATF1, LIMA1, MIF4GD, BCAS3, FBH1, FLT4, PLA2G4E, NRG1, FLCN, HSD17B12, HOXB3, ANK1, COLQ, PRTN3, MRPL23, ZDHHC20, CRMP1, ANO9, SORL1, HLA-DRB1, NR2F6, ENTPD7, GBGT1, BMP4, RRP1B, NDUFA11, RBBP8, SH3BP5L, ANXA11, IL11, MPHOSPH6, ZNF99, ZFPM1, AKT1, DEGS2, UVSSA, KBTBD8, LPO, SOX21, AK8, CRAT, DDX39B, BCAT1, EIF3M, CBX5, COG6, DPYSL2, HEY2, ZCWPW1, CDH3, DPYSL3, PDE2A, ZNF254, PCDH12, TREH, FUT9, TNFRSF1B, BTBD9, FOS, MRRF, ZNF20, PHF19, SLC25A19, JARID2, JAZF1, PAK2, PIEZO1, CAMTA2, MCIDAS, MICAL2, PCYOX1, TNXB, LDB2, BAG5, MMP17, VGLL4, PRMT5, ACCSL, PIM1, ICE2, U2AF1L4, TRNT1, GRB10, MBNL2, TFDP1, CLDN10, MELTF, NPAS2, NCOR2, APBB2, ABRAXAS1, CLIP2, SPTB, WDR4, RETSAT, MFSD2A, EIF5AL1, NMT1, COX7B2, ENPP2, VAX2, MZF1, TFAP2B, ATF6B, PSMC3, MAF, L3MBTL3, ACBD3, PTPRN2, ADTRP, ZNF778, MAML3, ACTN2, RASIP1, SLC2A5, ZNF76, TIE1, TRAK1, PLPPR5, REN, NPM1, ADA2, MVK, SF3A1, CHST11, NEK10, DNAJB6, GTF2F2, MGAT4B, GLYATL3, CHTF18, APOL5, RAX2, SMPD1, GALNT14, KCNK2, SOX30, SLC27A2, GLI2, FADS3, CIAPIN1, TEAD1, PSMB8, RPP21, LIMS2, SRRM4, LAMP3, PRDM11, PLD6, RGMA, LIMS1, NOS1, ADAMTS14, TTC7B, MAFK, CREM, IGFALS, TCIRG1, BCHE, SNX14, CELF2, ZNF75A, COQ8B, RORB, RASD2, SLC6A3, ROPN1, GPR37, TAF4, AFG1L, HOXB1, TBX18, GAD2, GLIS1, ST3GAL4, SLFN13, NOL3, CST2, LMO4, CHMP6, MAS1, EYA4, IPO7, IP6K3, SNIP1, HSPA1B, DDR1, CH25H, DXO, SLC27A5, SLC52A2, TNNC1, PPP1R1B, HSD17B2, GTPBP3, GTF3C5, TP53, KLF6, WBP1L, CTSH, NUDT7, ZNF729, CTPS1, ZDHHC19, L3MBTL1, SUMF1, CC2D2A, PIK3CD, AKR7A3, SEPSECS, SPATA20, FOXN4, UTP20, EPB41, RMI2, POLA2, IGF2, SLC52A1, DSCAM, CYB561, PROX1, TECRL, PEX2, WDR19, NPHS2, SMYD3, CDH13, MRM2, CMAS, DSE, BOD1, ZBTB49, ZBTB20, CYGB, MORF4L1, GLB1L, EIF3C, NTF3, MED19, DDX4, TSC22D4, CTNNBL1, MOXD1, APOLD1, ALDH1A1, AKAP8L, SNX5, APOM, TBXAS1, IER3, CREG1, ANKRD34C, RGS2, ZBTB42, LNPEP, ZNF423, EMSY, TLE1, CUBN, ARID3A, ERI1, SMAD2, SLC35C1, PLCB4, DDX56, MSX2, GSTA4, KPNA2, SLC4A4, PITRM1, INTS6, NEU2, TMEM270, PAM, NOTCH1, MICAL1, GTF3A, PIGZ, ZNF580, CARMIL1, SORBS1, SLC6A18, PGM5, PPARD, GIT1, ADCY8, AGBL4, ITGB2, DNAJC3, PNLDC1, MSH5, LTBP4, SLC44A4, RARB, GRAMD4, NGDN, SPIRE2, EIF3H, RPTOR, SVIL, PRKCZ, FIP1L1, NOP14, VCAM1, ELP5, DAB2IP, FGF6, PHF21A, KTI12, AASS, SLC25A2, MRPL43, NFU1, GPER1, TIPRL, IDE, ABHD11, ADCY7, POT1, LHCGR, SLC6A19, MACC1, EIF2B5, UQCC2, TONSL, PSME2, RXRB, KDM6B, SIK1, GINS3, NANOS3, RDH13, IVD, CX3CR1, WWOX, STRADB, TOLLIP, FOXA3, UBR5, LRCOL1, TFAP2D, CCNG1, TRIM39, ABHD1, NSRP1, DPH1, POU6F1, CAST, ADAMTS2, ITPR3, KLF7, BARHL2, FLOT1, UTP4, TDO2, TANGO2, UROC1, PTDSS1, IBA57, PSEN1, SRD5A3, ALKBH1, SERPING1, ZBTB10, ABCC4, IGFBP3, IFT140, TRIM31, EEF2, HELZ2, TFR2, PTK6, PRDM6, NTSR1, MRPS6, QDPR, ACTN1, ANKRD16, WNT4, PELI2, SRRT, RPUSD1, ASL, KMT2D, GALNT2, FURIN, CYP1A1, DDAH1, NDUFAF6, APOBEC3B, PILRB, SIM2, DGLUCY, BIN1, ZAP70, TGFB1I1, PPP1R13L, NKX6-2, CA13, ACP4, SMAD9, NEUROG3, PTK2B, AMDHD1, EDEM1, ADCY3, ADAMTS12, XCL1, EXOSC9, RORA, TNF, TSPO, TMEM102, MIEF2, EPHX2, FOXP1, AHR, SERBP1, GPR35, DVL2, ZNRF3, CDK5, EVX1, GRIA1, NT5C, GPR31, RPS6KA1, SDHAF3, NOS1AP, PIPOX, COL6A3, CDH1, NRIP2, DPEP2, FOXN1, ST18, PRKAG3, RPN1, GAL, ZDHHC1, MRPL57, CST7, STAT3, PSME4, ZMYND15, PRKG1, LMX1A, ZNF507, ZMIZ1, GUCY1A2, HOXB2, SLC31A1, CSHL1, FGF21, CTBP2, CDX2, NOLC1, INHA, PLG, BRAT1, AGK, ZNF287, RNF212, PPM1K, CLDN3, ANKRD49, IRX6, PMM2, ZNF512B, ABHD6, NUDT1, GPATCH1, CLDN4, LTK, CSNK1E, CYP4F12, TAF7, ADARB2, MRPL40, PAX2, FBP1, MXD4, DGKD, BTNL2, EFNA1, STARD4, TPM1, RAC1, SLC30A8, PSEN2, EPHA1, DNAJC2, TRIM27, ALMS1, SMOC2, WNT6, TMEM14A, SLC8A1, AMPD3, TCERG1, RNH1, USP3, CUL3, BATF3, LPIN1, SMUG1, MAT1A, COX17, MTRR, LARP6, TMEM98, MMS19, VEGFC, BHMT2, HOXB4, RPL11, APOL6, KLHL25, CHRNA3, MACROD2, ARVCF, KLB, UNC45A, BLM, AURKAIP1, NGF, CASZ1, EYA2, AGPAT4, CHSY3, IPO5, SCPEP1, GFI1, ADORA1, DNM2, DISC1, UGT2B7, RIOX2, GHITM, FLT1, NEB, FOXF2, DKK3, MLIP, HES2, RAD51B, C4A, B3GNT3, MAPK9, OBSCN, OTX2, DEAF1, NRDE2, EIF4E3, CLPS, IDUA, CD81, MED22, SLC25A36, LSM7, HOXB7, HACL2, SCN5A, SIM1, RPL38, ITPKB, CBX6, TRDN, SLC25A10, HNRNPL, HAS1, BSND, TAGLN3, LMO2, RIOX1, DDT, WDR35, SECISBP2L, CROT, CLPB, BATF, HRH1, MEF2A, COX6B2, CCDC85B, LUC7L2, LGMN, SETX, TAPBP, ATP5IF1, NUFIP1, PIGQ, ZBTB34, CPT1A, ITIH5, CTSD, MOV10, TRH, RREB1, EMP2, PDE1B, VAX1, SFTPD, AP5Z1, MTPAP, ZBTB32, RIF1, FOXK2, UGT2A3, GCFC2, TDP1, IGFBP4, PIK3R5, CBLB, LMX1B, FARS2, DLK1, SNRPN, AGO2, SEMA4D, SLC16A12, LEFTY1, TCAP, LRP5, FAF1, NUBP1, MKNK2, NT5M, CAMTA1, PFKP, LIN28B, NAXE, NRROS, USP2, SLC4A2, DMTF1, EEF1A2, HNRNPH3, ABCC1, CADM1, RPP40, RELN, RNF4, AGPAT1, GALK2, IRF8, TOR1AIP1, CD40, RORC, MLYCD, POLN, PNPT1, PHYH, CACNA1C, TIMM50, CACNA1G, DDAH2, FUT1, AXIN2, UBE2L3, CD6, ACOT7, RHOQ, MDC1, NELFA, CDKN2B, XAB2, RING1, ADIPOR2, GXYLT2, STXBP2, LYVE1, CYP51A1, ZNF365, HSD17B4, DIP2A, SH3PXD2B, ECHDC3, PRMT6, MED27, IFNG, PSMB9, KRI1, CYP2W1, NACC2, SLC45A2, PMF1, RASSF5, DLX5, PCSK9, ARID5B, MIER1, ADCY1, ZFP36L1, FAM111B, ASCC2, PGGHG, BLVRA, KAT6A, APC2, ABO, RBM24, RPS7, ATG5, CHST8, ABT1, AGA, XXYLT1, B3GLCT, SOX18, LYN, IRF7, HLA-DPB1, POLD3, POMGNT2, CHST13, ADGRB1, EHMT2, ADK, USP7, ISCA1, HGS, MYRFL, CD86, SOCS3, ADAMTS13, FTCD, TEF, ZHX2, SNCA, PLD3, SCO2, SNX33, POLR1B, HSPA1A, HDAC4, AJUBA, MET, ITPKA, PTCH1, BMP6, HOXA5, TSFM, FANCG, MALRD1, SLC16A11, RYR1, CREB5, KCNQ1, ADCY10, ENTPD8, GSTO2, FAAP20, UCKL1, PDE10A, BDKRB2, BAK1, DUSP10, GCN1, RFX2, PRDM16, LILRB1, MGMT, GRB7, CDADC1, F2RL1, ZGLP1, PLA2G4D, TRIM40, MRPL41, GBX2, HOXB5, TPD52L1, CDKN1C, SMYD2, KNDC1, SCARB1, DEF6, NT5E, UVRAG, QTRT1, FAHD1, MAMSTR, FA2H, BAMBI, CPNE7, ACVR2A, FLVCR1, LARGE2, CTSA, ANKLE1, F2R, FOXP2, GPX5, ESR1, KHDRBS3, UGGT1, LMNB2, CHFR, CYFIP2, DVL3, SULT1C4, B4GALNT1, ST6GAL1, PGF, BASP1, WT1, NFATC1, NDUFS2, PNPLA3, TNKS, IFT54, ST8SIA2, CCDC88A, CEP19, PAX5, H6PD, SUPT3H, ARID3B, ZNF749, NCOA1, HSF2BP, TENT5C, NPL, IGF2BP3, PXDN, NLGN2, NOG, DBP, TADA1, PRR5L, EPO, MARF1, CITED4, PRELID1, HDAC5, MYH9, CARD14, HLA-DQB1, ST8SIA3, PLCH2, NR1H2, SLF2, ZNF750, HS3ST4, GUCY1B1, DCAKD, ACCS, MTHFD1L, DLL4, TUT7, SIN3B, PRR5, CFB, DAPK1, TCF7, CDKN3, SALL4, ST6GAL2, VDR, DPP4, PLA2G1B, SMAD6, SURF1, LRP1, LIMCH1, PLCG2, BAG6, GNAS, P3H4, CDC73, RPA1, MAPT, LTF, ATP6V1B1, KLF4, TUSC2, NFAT5, KCTD1, AEBP2, NKX2-3, RPS6KA4, HS3ST3A1, DMTN, THRB, INTS1, CPEB2, PLA2G5, FMC1, SLC2A1, ALOX5AP, POLD1, STAT5A, AOAH, CHCHD5, SLC29A1, GUSB, LRPPRC, IPPK, PDE4A, IL10, ROCK2, PAOX, JDP2, AGAP2, DDN, THNSL2, IRX1, PDSS2, OSBPL5, TRIM15, CAMSAP3, ACSL5, LHX5, PERP, PGBD5, AK9, CHRNA4, SLC2A10, GYS1, HIPK2, VCL, PCSK6, FHIT, GYPC, ZNF219, ADRA2C, DIP2B, MOCOS, CCR6, FOXP4, RUNX1, ARSG, VARS2, ETFBKMT, CARD11, HNF1B, DUSP6, SYNJ2, THAP4, AXIN1, RXRA, ZBTB7C, RAI1, PER3, KANSL1, RABGEF1, PRKD3, DMGDH, COG8, TENT4A, DPF3, TESC, GET4, GALE, ELAVL1, ZNF79, PRKCA, NOTCH4, IFT27, CDC34, CAMKK2, TENM2, HTRA2, ZNF25, JUP, NOTCH3, DGKH, EGFR, ZGPAT, MYOCD, P4HA2, MGAT5B, STIM1, NCK2, COIL, PTH, DHDH, TRIM5, DOK7, GALK1, FDX2, NDUFC2, SIRT5, ANGPT4, MEAF6, TRAM2, RBM19, TYMP, PPP1R3G, HLA-DPA1, CPZ, WWC2, OAT, PAFAH1B1, CELF1, NFKBIL1, ZFP64, CETN1, FAAP100, RRS1, EFNA3, RUNX3, HLF, UNC93B1, B3GNT5, NELL1, GRIN2A, BZW1, TBC1D16, POLI, PRDM10, TIMP3, SRSF4, ST3GAL6, ZFP57, SLC26A3, RHOA, PKIB, ST3GAL1, COL6A2, GIGYF2, AGXT, EFNA5, ZNF670, CSF2, NCF4, RBM26, SIRT2, RPRD1A, UBTF, EHD3, UGT1A6, ZNF557, CDC25C, PPT2, MBTPS1, ASAH2, LIG4, CCL21, NKD2, AUTS2, ENTPD3, TNNI2, LSM3, PCYT1A, ELP2, DYRK1B, FTO, ADAMTS7, SCNM1, RUBCN, ABCB6, ZBTB12, MDH1B, ERH, EOMES, ZFAND2A, HRAS, PRL, ANXA8L1, CTC1, MBP, HOXA10, TLE3, CA10, DPYS, DRD4, PLPP3, PTDSS2, MDFI, UGGT2, ESRRB, PPP6R2, CSGALNACT1, GOLM1, SPSB4, CFLAR, ISG20, GALNS, ZNF107, ADCYAP1R1, IL12RB1, ELN, ETV2, CYP21A2, RALB, NCOA7, PDXK, ASCL2, TP73, TF, PPP1R17, ADAM8, EIF3B, AP1B1, EXTL3, POLRMT, STAT5B, LRRFIP1, SPOCD1, PLXNB2, DDA1, MRPS25, RBFOX3, AP1AR, ERBB2, FGF7, ECH1, ADCY9, SYNE2, GALNT17, ZDHHC7, CPT1C, ALDH3B1, ZFP36L2, SULT1C2, TAF15, BCL2L10, COL4A1, CCDC3, NOL10, WNT3A, EGLN2, RRAGD, WDTC1, HIVEP1, RTEL1, CRTAP, NDUFC2-KCTD14, COPS2, MTIF3, ESRRG, EBF2, GSR, FKRP, HMGCL, TMT1A, SETD7, ZNF385A

Column: 12672_2025_3600_MOESM2_ESM.xlsx-Table_S3-Unnamed_2
Genes (983): POU2F3, BOK, TWIST2, PTK6, ARG1, RAX2, NR1D1, NHLH2, COL6A2, CHAT, ACOXL, FAF1, ESRRG, EIF1AD, NMNAT2, PLCB3, MORF4L1, BCDIN3D, CLN5, FGF3, FAM111B, NUP62, SF3B1, CDH1, ABCG8, ERGIC1, SFMBT1, MYH14, ESCO2, FIP1L1, ITGA1, PFN2, GCFC2, MRPL43, ERBB4, NEK10, PRDM16, CERK, SRCAP, MGAT5, ELF2, SLC23A1, AGPAT5, ADAMTS7, EIF2B5, HBG2, ABCG5, ECE2, TERF2, MAGI2, SNRPN, ZDHHC14, OTX2, STPG4, PCOLCE, ABO, EXOSC9, ACSM5, UTP25, RRM1, PPAN, HS6ST1, PLPPR5, B4GALT4, DDO, COQ2, PAX3, EMP2, PER1, ZNF750, ZFPM2, NRG1, GNA11, NLRP1, RAC2, DNAJB6, DOK7, CD47, SMCHD1, CTSZ, PLPP3, RRP1B, RUNX1T1, HUS1, APOL2, NFYC, SBNO2, SIRT2, SMURF2, TFAP4, EPHA1, ABI1, CSF2RB, LRRK1, MRPS26, IGF1R, TBX1, PHETA2, SERPINF1, HELZ2, CAMTA1, RBM27, TP73, SH3RF3, MMP16, FGF1, MRPL34, TRMT44, SOD3, PTPRN2, ZNF345, ADAMTS12, NUP85, CDADC1, GTF3C6, UGT8, CCND1, VEGFB, FAM107A, ARSK, ECE1, LMO4, MATR3, HHAT, GUSB, UROC1, ZNF263, GOLM1, RPL13A, THBS4, FOXQ1, RBM19, CCR6, ZMIZ1, GFPT2, VEGFC, DPF3, TIMP2, WDR33, IMPA1, RFT1, DNAJC10, CHST2, ACP4, AIFM2, ENTPD4, SCD, LAMP3, CHTF8, AQR, HSD17B2, DUSP19, DALRD3, STIM1, SCMH1, CYP26A1, CDH23, IGFBP7, RALB, CLTC, ZBTB12, ID4, ABCA4, DNMT3A, FOXC1, LMOD3, CYP19A1, NEUROD6, FBLN1, PXK, RPS6KA4, BPGM, SORBS1, TBX3, PTDSS1, JAZF1, IP6K2, GALNT2, NR5A2, GATM, DNAJB4, ALDH3B1, ZC3H12A, SESN2, RWDD1, POPDC1, PCIF1, CUX1, NTF3, GATA4, SHQ1, IER2, HLA-DPB1, DAAM2, ZXDC, WDR6, GAA, MRPL33, AKTIP, PHC2, DCLRE1B, PATL1, CYB5A, MARCO, GALR1, SKI, TGFBR2, MEOX2, USP47, TFRC, EYA3, DHCR7, PROX1, CD36, GLRX, WDR18, OPA1, TRAK1, MMD, LARP1, SLC2A4, CHCHD5, PRKAR1B, CSNK1G2, NLRP3, GALNT8, NDUFC1, VPS4A, TXNL4A, ZBTB16, ZNF503, FARS2, COL11A1, PIGZ, HK1, SLC39A4, UBE2C, MED27, CYP2W1, SULT1A2, YWHAE, TSC2, MTR, SARDH, PDPN, CIC, WWC2, WDR81, FUCA1, OTUD7B, TESC, KCNE2, KIF16B, PRKAG2, ZBTB46, CD40, FGF6, APEH, CSNK1E, TDRD9, CAMKMT, CYP21A2, HFM1, PARG, KLF4, ZFYVE28, CEP164, LRAT, MAN2A2, MPDU1, RIF1, ZNF536, NOLC1, GPR37, OTUB1, TRIM2, PTOV1, COX5A, TMTC2, ORMDL1, FERD3L, PDF, TAGLN3, ATF3, FLAD1, HNRNPH3, A4GALT, GNAQ, FBXW8, RPN1, IMP3, WNT3A, GAS1, TERT, PNKP, ADAMTS2, TNXB, PXDN, SUZ12, NOTCH1, NOX3, ZMIZ2, C4B, E2F4, TBC1D16, FGFR1, ST18, PKHD1, BRAT1, SLC22A3, ESRP1, BMP4, KBTBD8, COL5A1, HTT, DNAJA3, ADGRF1, NFATC3, TSHR, PML, CTRC, GNS, TASP1, SLC2A9, WAPL, WWOX, CCNA1, RTEL1, SCAF8, NUAK1, RNF19B, TRERF1, CHRNA3, CNOT12, AGO2, TPST1, ZNF75A, ISG20, BTNL2, LYN, CLN8, GPD1L, PERP, AFAP1L2, PCCA, SOD2, ARHGAP24, MCRS1, PRKCZ, BOLL, NADSYN1, HAS2, ARB2A, KCNH2, FGF18, ST8SIA5, TCF25, NUFIP1, NELFCD, CAST, PRKCD, MAP3K7, LRP5, LEP, MYPOP, CLCN3, GHRL, NUP214, TFAP2B, SLC29A3, INAVA, NHLRC1, LIPE, DMTN, NTHL1, ELAVL1, RAI1, MMP3, NFYA, PNLIPRP2, CPQ, SUPT3H, NQO2, CELF5, IL37, CELF4, COX11, ACVR2A, SNCAIP, ASAH1, PAPPA2, NFATC1, DNTT, BATF, SPIRE1, CCDC85B, ATP13A2, OCA2, SLC25A23, PRPF3, ZNF529, RPS6KB2, ST6GALNAC2, IRF2BPL, SNRPF, JADE2, CSGALNACT1, CRB2, UXS1, RDH13, TRMO, GPRC5B, FUCA2, RGMB, LYRM4, CSDC2, RAN, ACSBG1, SLC28A2, SERPINB9, ZIC1, OSBPL3, GRAMD4, KHDC1, STT3A, PDCD6, HAND2, PNP, ETNK1, ENTPD7, CSPG4, LVRN, ALKBH4, SAA1, ASXL3, AHSP, CTSG, MYO5B, ZNHIT6, GOLGA7, DACT1, GLS, CDH13, TAF8, GCK, AK9, MAMSTR, TAL1, TDRD1, ABCA7, BOD1, ANG, TOM1L1, SPPL3, AGPAT4, NACC1, PIK3R5, CSAD, PLXNB2, RGS14, GPX1, SERPINB8, MACROD1, CHMP6, POLD3, GRM7, GIPR, TRMT112, GALNT10, SLC52A2, YEATS2, NEB, GATA5, JUP, HTR2A, COPS2, CUL3, NOX5, PCSK6, CCDC124, BUD23, NT5E, POMGNT2, DRD1, ZNF746, HAS1, SDHB, SULT4A1, SQOR, PGAM2, RMI2, FANCC, PDLIM1, AGXT, PLA2G4E, KCNQ1, PRR16, CREB3L2, KDM4A, PER3, CYGB, EPO, NDUFA12, SDHA, FGF5, NPPC, SMAD3, SLC6A19, PPP1R3G, EIF2AK1, LITAF, ACTR3, NUB1, ASRGL1, EBF3, ASS1, KAT5, PRDM13, CD109, PIK3R1, SATB2, LPO, LAMB3, ZBTB4, NPAS2, ASL, PPM1A, RSL24D1, GPT, ENPP2, INPP4B, RBM28, TRAPPC12, IHH, WIPI2, COX7A2, NUPR1, PYGB, LANCL2, DSP, MMADHC, PACSIN3, EXOG, FADS1, PDK2, CCDC88C, RPS20, DMBX1, HBQ1, AMPD3, TERF1, G6PC2, SIX3, NCOR2, EDN3, BRF1, CSF1R, RGMA, NSUN4, TAF3, ACOX3, YWHAQ, FST, PRKCB, DUSP6, CACNA1H, P2RX4, SLC25A19, PRDM2, ITIH2, DNAJC15, AXIN1, FGF2, CTBP1, GHR, ZEB1, ABHD15, RAD51B, COQ8B, WDFY2, VAMP3, SNU13, DGKQ, EIF3H, PPEF2, NFIA, SLC26A3, NLN, POMGNT1, BARX2, MUS81, NKD2, JAG2, TAPBP, USP2, PDCD5, PFKFB3, ST6GAL2, CERS4, NUCLEOLIN, MRPS17, IFT140, FURIN, REPS1, BDNF, PPP1R16B, CHSY1, CLYBL, ANKRD34B, NTRK3, SLC22A2, SECISBP2L, PPWD1, CHD7, DTX1, AQP11, BCL6, DGKG, ZAP70, RHOQ, KRR1, DLK1, ERFE, FAM20B, PRDM8, MRTFB, IL4I1, TRIM31, SERPINF2, TNF, CHRNA4, METTL4, ADARB2, RBP4, CDC14B, FOXK1, XRCC3, RIOK1, RPS27L, UGT1A7, PRODH, RAD54B, MOCS1, IGFBP3, PXYLP1, HDLBP, SMAD7, SMOC2, RFFL, GRB10, RNF144B, CAVIN1, EIF2D, BCAS3, ABCB6, FAAP24, PWWP2A, TNFRSF11B, RORA, ADIPOR2, PTBP2, SOX6, SLC26A1, NOTCH4, ZFPM1, TRPV4, NHEJ1, EEF1A2, ELP6, NSG1, CDCA5, ZFP91, ITM2B, PIAS4, DTNBP1, ITGB3, FADS2, ZNF71, LMO7, LIG4, BHLHE40, STX3, SERPINB2, AVP, CA12, RNF180, POLR1E, SLC25A13, ZNF180, E2F3, RPF1, DLX2, PNPT1, RPL8, ADGRB1, CTBS, DEAF1, UCP2, UBE2V2, OPN3, TG, B4GALT1, GRIN2B, RPA2, APAF1, AEBP1, NR2F6, SIX2, ZFAND2A, MRPL36, EHD4, USP3, CPE, GPIHBP1, FLVCR1, HLA-DQB1, PIEZO2, PLD6, ZFP36L1, ZNF550, PELO, ROR1, PLEKHG5, MSANTD1, HOXB7, LRP10, MGAT4A, MZF1, ZNF469, MTFR1, QDPR, GYPC, IRF2, HNRNPL, PSTK, TRIM52, ERCC6L2, DCDC2, FITM2, EDN2, ADARB1, FBXW11, ACSL1, KLF3, SOCS5, GLRX3, TBCD, SP7, CRY2, PMM1, STAT3, TPM1, DHX37, RBM20, AKT1, RPP21, HS3ST3A1, USP10, XYLT1, ZNF274, EYA1, CDKN2C, ROPN1, NEDD9, GOSR2, ZBTB7B, ADAMTS13, ALG1, ATG5, UCKL1, PHLDA2, FNIP2, EOGT, SLC39A14, TRAF3IP2, ZDHHC24, SLC2A1, EFR3A, DUS3L, MBOAT2, EBPL, NDUFA10, MCM2, ZER1, APOLD1, DCTD, HMGCL, WDR82, CPSF1, ATP5ME, ABT1, PAX5, MTMR7, HIPK2, PIK3CA, EXO1, DBH, RPTOR, TRMT1, MAFK, SGCD, ZNF540, CST7, GALNT1, ST8SIA6, SMG6, CTSA, SH2B1, INTS1, UTP23, ITGA3, TLE2, RYBP, RPL37A, CCAR2, FAN1, AP2A1, EFNA3, GPX4, HSF2, SLC35C1, LIMCH1, TIAM1, ZNF544, NCOA2, PCSK9, PKP1, CANT1, HSPG2, SLC19A2, CCNT1, KNDC1, EIF3D, GLCE, CDC5L, FGF4, SSU72, ME3, TRH, LDHA, HMOX2, CCNB1, CCNC, CLDN4, GTF2H1, ALS2, SCARB1, UNK, MPHOSPH6, MKNK1, FKBP8, IL6R, MEN1, ENTPD5, NFIC, GPC1, SLC16A3, POPDC3, PNLDC1, METTL13, CYP39A1, ENGASE, FXR2, ASCL2, PRDM1, EIF3C, SLC7A7, CD33, NFE2L2, MRPL16, MMP14, NR3C2, ONECUT3, MEFV, DES, KIF22, SNRNP40, SLF2, B4GALNT1, SFRP1, NEUROG2, NDNF, ADAMTS14, TPD52L2, CERS3, RHOA, IL17F, PPIL2, RBFA, HRC, PLCH1, SNX9, RAPGEF2, CH25H, NME3, TF, AGPAT1, GPR31, LDHD, DUSP22, CASP9, UAP1, BAD, CACTIN, SLC11A1, GMDS, P3H2, ZFHX3, LTBP4, UNC45A, SMYD2, CDK2AP1, PARPBP, SERP1, AMDHD1, CBLL1, MGAT5B, CYP27C1, FBXL5, ALKBH2, IL6, TRAM2, CINP, PKMYT1, PLCL1, SLBP, SH3PXD2A, GPR35, OLA1, TXN2, BDH1, RAF1, IRF2BP1, AGAP2, COL9A3, LATS2, PLD3, FN3K, PGGHG, UTP6, SFTPB, BANP, EFR3B, SMPDL3B, SERPINA1, GSC, ADPGK, POFUT2, GOT2, LAMA3, THADA, SSBP3, PLPPR2, TRAF3, NEURL1, SHLD3, PRR5, B3GLCT, PKD1, MSX2, QRICH2, TRIB2, PTMA, RAD21L1, KPNA2, TOLLIP, CTSH, FTCD, TENT5A, SUFU, ZFP36L2, POU6F1, ZNF641, ABCC2, HOXD3, CYP2D6, TRIO, HOXB3, CRTC1, STARD4, GMPR2, CASZ1, B3GNT8
